Source: Rummagene, which extracts columns of genes from supplementary tables. Genes are given as human symbols even where the study used another organism, and not in the table's order.

Genes (8): C12orf57, C2, C4A, C6, C7, C9, PLAC8, PSMD1
Column: e-75-01297-sup3.docx-4-Atom_5
Caption: Click here for additional data file

Genes (6): C2, C3, C5, C6, C9, SUPT20H
Column: e-75-01297-sup3.docx-5-Atom_1
Caption: Click here for additional data file

Genes (6): BBS9, C2, C3, C6, C9, SUPT20H
Column: e-75-01297-sup3.docx-5-Atom_2
Caption: Click here for additional data file

Genes (6): BBS9, C12orf57, C3, C4A, C7, PLAC8
Column: e-75-01297-sup3.docx-5-Atom_3
Caption: Click here for additional data file

Paper: PMC6727056
